Paper: PMC9040134
Source: Rummagene, which extracts columns of genes from supplementary tables. Genes are given as human symbols even where the study used another organism, and not in the table's order.

Column: main.nxml--Gene_Name
Caption: the most expressed proteins share a common correlation with Transforming Growth Factor-beta (TGFβ) activity (**Table 1**)  List of the 15 mostly expressed proteins in the Vesicular Secretome Fraction isolated from NCC-HN19 cell lineApoC3THBS1TFRCPLGGZMAMMP-10FN1CLUMMP-12TGFBICXCL1CXCL9IL6IL13TXNIP
Genes (14): PLG, MMP10, TGFBI, IL6, CXCL1, IL13, CXCL9, FN1, TXNIP, GZMA, CLU, THBS1, TFRC, MMP12
